Paper: PMC10806268 (part 72 of 167)
Source: Rummagene, which extracts columns of genes from supplementary tables. Genes are given as human symbols even where the study used another organism, and not in the table's order.

Column: mmc5.xlsx-h_all_v2022_1_Hs_symbols-Unnamed_200
Genes (980): ABCA12, ABCA2, ABCB11, ABCC2, ABCG5, ABR, ACAD10, ACAN, ACKR2, ACKR3, ACP4, ACSL4, ACSM1, ACTL6B, ACTR5, ADAMTS15, ADAMTSL4, ADCY9, ADD3, ADGRV1, ADIPOQ, ADORA1, ADORA3, ADRA1A, ADRA2A, ADRA2C, AFAP1L2, AGK, AGL, AGO2, AGTR1, AHCTF1, AHSG, AIF1, AIMP1, AKAP12, AKR1C1, AKR7A3, AKT1, ALDH1A1, ALDH6A1, ALG10B, AMACR, AMPD2, ANAPC4, ANG, ANXA1, ANXA2, ANXA8, AP1AR, AP2A1, APBA1, APCDD1, APOC4, APOE, APOL6, ARG1, ARHGAP17, ARHGAP23, ARHGAP44, ARID4B, ARL1, ARL2, ARL6IP6, ARL8A, ASGR2, ASIC2, ATF2, ATG14, ATM, ATP12A, ATP1A2, ATP1B4, ATP2B1, ATP6V0E2, ATP6V1A, ATP7A, ATRIP, AURKAIP1, AUTS2, AVP, AVPR1A, B3GAT1, BAD, BAG3, BANF1, BANK1, BCAR1, BCKDHA, BCL10, BCL3, BCR, BHLHA15, BID, BIN1, BIRC5, BIRC7, BLOC1S2, BMP2, BMP6, BMPR1A, BMPR2, BNIP2, BPIFA1, BRAT1, BRF1, BRI3, BTF3, BTG2, C1GALT1, C1QBP, C3AR1, C4B, CACNA1H, CACNA2D1, CACNB1, CACNB4, CACUL1, CALM1, CALM2, CALR, CAMK2D, CAPZB, CARM1, CAST, CATSPER4, CCL11, CCL15, CCND1, CCND2, CCR10, CD22, CD3D, CD74, CD86, CD93, CDC20B, CDC42BPB, CDC42SE2, CDCA5, CDH20, CDK1, CDK10, CDKL3, CDON, CDT1, CELA2A, CEMIP2, CEP290, CFAP73, CHD4, CHD7, CHMP3, CHORDC1, CKAP5, CLASP1, CLDN15, CLRN1, CLSTN1, CLTC, CLTRN, CNOT12, CNOT2, CNOT7, COL11A2, COL18A1, COL4A4, COPB1, COPG1, CORO7, COX10, COX6A2, CPEB1, CPSF1, CREB3L4, CRKL, CRTAM, CSAG3, CSF1R, CSK, CSMD1, CSNK1D, CSNK2A1, CSNK2A2, CSNK2B, CSRP3, CST6, CST9, CTDSPL2, CTNNA3, CTNNBIP1, CTNND1, CTSA, CUX1, CWF19L1, CX3CL1, CXCL17, CYBA, CYC1, CYFIP1, CYP11B2, CYP2B6, CYP39A1, DAAM2, DACT1, DAPK3, DBH, DCAF1, DCAF12L1, DCPS, DCST1, DCTN1, DDR2, DDX47, DEFA5, DEFB123, DET1, DFFA, DHFR, DHRS7B, DHX37, DHX9, DIRAS1, DKK3, DKKL1, DLD, DLG1, DLG5, DMRTA2, DMTN, DNAAF19, DNAJA3, DNAJB12, DNAJC27, DNASE2, DNMT1, DOCK11, DOCK4, DOCK7, DPF2, DPY19L4, DRAXIN, DSG4, DSN1, DTNBP1, DTX1, DUSP21, DUSP3, DVL1, DVL2, DYNC2I2, DZIP1, E2F2, EED, EEF2K, EFHD1, EGF, EGR1, EGR2, EIF4EBP2, EIF4ENIF1, EIF5AL1, EIF6, ELOVL1, EMX1, EN2, ENDOU, ENG, ENO1, ENOSF1, EOMES, EPHA1, EPHA4, EPHB1, EPHB2, ERBB4, ERCC2, ERCC4, EREG, ESYT1, EXOC4, EXOC6B, EXOC7, EXOSC10, F7, FAAP20, FAM3A, FBN1, FBXL8, FBXO11, FBXO27, FBXO5, FBXO7, FCER1G, FERMT1, FES, FFAR2, FGA, FGFR3, FGGY, FIGNL1, FIS1, FKTN, FLNA, FMN2, FMR1, FNTA, FOSL1, FOXA2, FOXK2, FOXP3, FUZ, FYCO1, FZD4, FZD9, GABRA5, GABRR2, GALNT11, GATB, GATC, GBX1, GCK, GCSAML, GFRA3, GHRH, GIT1, GLI2, GNAQ, GNAT1, GNG10, GNG12, GOLGA4, GP9, GPC5, GPHRA, GPNMB, GPR15, GPR35, GPRASP3, GPSM1, GPT, GPX7, GRIA4, GRIK5, GRM1, GSDME, GSK3A, GSPT2, GTF2H2C_2, GUCY2D, GULP1, H2AC20, H2AX, H2AZ1, H2AZ2, H2BC1, H2BC12L, H2BC17, H2BC3, H3-3A, H4C12, HAMP, HAND2, HAP1, HAUS5, HAVCR2, HBB, HCFC1, HCK, HDAC3, HDGFL2, HECW1, HELT, HERC1, HEXB, HLA-B, HLA-DMA, HLA-G, HLTF, HMGA2, HMOX1, HNF1B, HNRNPA1L2, HNRNPD, HNRNPH1, HORMAD1, HOXA2, HOXD3, HPCA, HPS4, HPX, HRAS, HRH2, HRH4, HSD17B10, HSD17B14, HSPA1L, HSPA4, HSPA5, HSPB1, HTR1A, HTRA1, HTT, IAPP, ICOSLG, IFI27, IFNA14, IFNA4, IFNB1, IFNGR1, IFNGR2, IGF1, IGF1R, IGL, IGSF8, IGSF9, IL12RB1, IL17A, IL17RA, IL18, IL1B, IL2, IL23A, IL23R, IL26, IL27RA, IL5RA, IL6R, INIP, INO80, INPP4B, INPP5A, INPP5F, INPP5K, INPPL1, INS, INSIG2, IQANK1, IRF4, IRGM, ITFG2, ITGA2, ITGA4, ITGA8, ITGB1, ITGB6, ITPR2, JADE2, JAK2, JAZF1, JUP, KCNB2, KCND2, KCNH1, KCNH2, KCNK9, KCNQ3, KCNT2, KCTD13, KDM1A, KDR, KIF11, KIF4A, KIF4B, KIFC2, KIT, KLC3, KLF10, KLF17, KLHDC2, KLHL24, KLK4, KLK5, KMO, KNCN, KRTAP9-4, KYNU, LAMA2, LAMA3, LATS1, LATS2, LCA5, LCE1F, LCK, LCN1, LDLRAP1, LGALS2, LGALS7B, LGR4, LILRA4, LIMA1, LIMK1, LIN7A, LMAN1, LMAN2L, LOC102723407, LPIN1, LRGUK, LRP4, LRRTM3, LTO1, LZTFL1, M6PR, MAD2L1, MAFA, MAGEA2, MAGED1, MAK, MAP1LC3B, MAP2K5, MAP2K6, MAP3K7, MAP4K4, MAPK10, MAPK14, MAPK8, MAPK8IP3, MAPT, MARK4, MAS1, MC3R, MC4R, MCFD2, MCIDAS, MCOLN1, MCOLN3, MECP2, MED11, MED24, MEGF11, MEGF8, MEGF9, MEI1, METTL18, MGAT5, MIB1, MICB, MIPEP, MLH3, MNDA, MORC3, MOSPD2, MPP2, MPRIP, MPZL1, MRPL10, MSN, MSTN, MSX2, MT3, MTCH2, MTHFD1L, MTMR4, MTOR, MTPN, MTSS1, MTURN, MYADM, MYBPC3, MYF5, MYH3, MYH6, MYL5, MYO18B, MYO1F, MYO7A, MYO7B, MYOC, MYRF, NAA38, NAAA, NADK2, NAGLU, NAGPA, NANOS1, NBEAL2, NCBP1, NCKAP1L, NCOA6, NDEL1, NDUFAF2, NDUFB11, NDUFS5, NEDD1, NEDD4, NEDD4L, NEFM, NEK1, NEK7, NFATC2, NGDN, NHERF1, NID1, NKD2, NKX2-8, NLGN1, NLRP12, NMD3, NOD2, NOMO3, NOS2, NPHS1, NPM1, NPR2, NR0B1, NR1H2, NR2F2, NRP2, NSMCE4A, NSMF, NSUN2, NSUN4, NTRK1, NTSR2, NUB1, NUDT18, NUP133, NUP35, NUP88, NUP98, NXT2, OAS1, OAZ2, OGG1, OPRK1, OPRL1, OPTC, OR10AG1, OR1L8, OR2A14, OR2AT4, OR2H1, OR4C16, OR4N4, OR5L2, OR5M3, OR5P3, OR5T2, OR6T1, OTOP1, OVOL2, OXA1L, P2RX3, P2RX4, P2RX5, PAK1, PAN2, PANX1, PAX6, PCK2, PCM1, PDGFA, PDHA1, PDK2, PDK3, PDPK1, PDX1, PEA15, PENK, PER2, PFKL, PGAP3, PHF7, PHLPP1, PI4K2A, PIGB, PIGZ, PIK3C3, PIK3CA, PIK3CG, PIK3R2, PIK3R6, PIN1, PINK1, PIP5K1A, PITHD1, PKN2, PLA2G6, PLAUR, PLCE1, PLCZ1, PLEC, PLEK, PLK3, PLK5, PLXNB2, PLXND1, PM20D2, PML, PMS2, POLR1E, POLR2M, PON1, POPDC2, PPARGC1B, PPIA, PPIP5K2, PPP2R5C, PPP3CA, PRCP, PRDX2, PRELID1, PRKACA, PRKAR1B, PRKAR2A, PRKCA, PRKCD, PRKCE, PRKCG, PRKCH, PRKCI, PRKDC, PRLHR, PRNP, PROX1, PRPS1, PRR7, PRX, PRXL2C, PSEN1, PSMA3, PSMA7, PSMB8, PSMD11, PSMD13, PSME1, PSTK, PTCH1, PTEN, PTGDS, PTK2B, PTPN11, PTPN18, PTPN22, PTPN6, PTPRM, PYCARD, PYDC1, QRFP, QRSL1, RAB18, RAB37, RAB5A, RAB9B, RAD51, RAF1, RALY, RAP1A, RAPGEF1, RAPGEF2, RASA1, RB1CC1, RBM4, RBM8A, RBMS1, RBMY1B, RC3H1, RCHY1, REG1A, RFC4, RFX3, RGN, RHEX, RHOF, RHOT2, RIMOC1, RINL, RIPK1, RMI2, RMND5B, RNF112, RNF14, RNF151, RNF215, RNF223, RPL23, RPL23A, RPL35, RPL3L, RPS14, RPS25, RRM1, RRP7A, RUVBL1, RYR3, S100A14, S1PR1, SAMM50, SART1, SCAI, SCG2, SCT, SCUBE3, SDCBP, SEC16B, SEC31A, SELP, SEMA5A, SERPINB12, SERPINB8, SESN2, SESN3, SFRP2, SGMS2, SH3GL2, SH3GL3, SH3PXD2B, SHOX2, SIRPA, SIRT1, SIRT2, SIRT6, SLC16A1, SLC16A2, SLC1A1, SLC1A6, SLC22A31, SLC23A3, SLC2A8, SLC35E2B, SLC38A10, SLC38A2, SLC39A12, SLC3A2, SLC44A2, SLC6A9, SLC7A1, SLC8A1, SLC8A2, SLC8B1, SLC9A2, SLC9A8, SLCO4C1, SLIT3, SLITRK6, SMAD4, SMAD7, SMARCA2, SMARCD1, SMARCD2, SMG6, SMYD3, SNAI2, SNCB, SNTA1, SNX16, SOCS3, SOCS5, SORBS2, SOX10, SPEF2, SPEM1, SPHK1, SPRED1, SPSB1, SPTSSB, SPX, SRF, STAT5B, STING1, STOML2, STYXL1, SULT1A4, SULT2B1, SYK, SYNJ2BP, SYT10, SYT12, SYT7, TACR3, TAF5, TAS1R3, TBC1D10A, TBC1D10C, TBC1D32, TBX1, TBX21, TBX3, TCF15, TDRD1, TDRD12, TENM2, TESC, TEX14, TFAP2B, TFB2M, TFIP11, TFPI2, TFRC, TGFB1, TGFB2, THBS3, TIMP1, TLE1, TLX2, TMBIM6, TMEM50A, TMEM53, TMIGD2, TMOD3, TNF, TNFSF11, TNN, TOGARAM2, TOX3, TP53, TP53BP1, TPD52L1, TPI1, TPT1, TPX2, TRAF5, TRAPPC1, TRIAP1, TRIM2, TRPA1, TRPM1, TSC2, TSPYL1, TTC28, TTC5, TUBA1C, TUBB2B, TUBB3, TUBGCP5, TULP3, TXK, UBE2E2, UBE2O, UBR1, UCP2, UFL1, UMOD, UNC5B, UQCRB, USO1, USP17L17, USP17L2, USP36, USP46, USP47, USP8, UTP14C, VAMP2, VAMP4, VASP, VCAM1, VCAN, VEGFC, VPS11, VPS13B, VPS35, VSNL1, VWC2, WDR1, WDR48, WNT5A, WNT7B, WRN, XCL1, XPO1, XRCC4, YWHAG, ZBTB26, ZC3HAV1, ZCCHC14, ZDHHC14, ZFAND1, ZFP91, ZFY, ZNF365, ZNF451, ZNF467, ZNF599, ZNF785, ZNF827, ZP2, ZSWIM8, ZXDC, ZYX

Column: mmc5.xlsx-h_all_v2022_1_Hs_symbols-Unnamed_201
Genes (966): ABCA12, ABCA4, ABCB1, ABCC3, ABCG8, ABL1, ACACA, ACADSB, ACE, ACE2, ACSBG1, ACTA2, ACTB, ACTL6A, ADA2, ADAMTS16, ADGRE2, ADGRE5, ADGRG3, ADIPOQ, ADNP, ADORA3, ADRA1B, ADTRP, AFF2, AFG1L, AGPAT1, AGRN, AGTR1, AHR, AIFM1, AIMP1, AKAP1, AKIRIN2, AKR1C2, AKR1C3, AKT1, ALB, ALDH3B1, ALG10B, ALOX5, ALS2, AMBP, AMDHD2, AMELX, AMIGO1, AMIGO2, AMPD3, ANAPC5, ANG, ANGPT1, ANK2, ANKRD1, ANKRD13C, ANKRD27, ANP32E, ANTXR1, AP2A1, AP3B1, APBA2, APEH, APOD, APOE, APOH, APPL1, APPL2, ARC, ARF4, ARG2, ARHGAP11B, ARHGAP24, ARHGAP35, ARHGAP4, ARHGAP42, ARHGEF26, ARL15, ARL6IP1, ARL8B, ARLN, ARX, ASAH1, ASPM, ATF4, ATG14, ATG9B, ATM, ATP11A, ATP13A2, ATP1A4, ATP1B1, ATP1B2, ATP2B2, ATP5F1B, ATP6V1E1, ATP7B, ATP8B4, ATPSCKMT, AXIN2, AZU1, B4GALT6, BAD, BATF2, BBS10, BCCIP, BCKDHB, BCL2, BCL6B, BGLAP, BHLHA15, BHLHE23, BICD1, BIRC2, BLM, BMP4, BMP6, BMPER, BMPR1B, BOP1, BRSK2, C14orf39, C15orf62, C3, C5, CAB39, CACNA2D3, CACNA2D4, CACNB2, CACNB4, CALM2, CALM3, CALR, CAMK2A, CAMK2N1, CAMSAP1, CANT1, CAPN3, CARD9, CASR, CATSPER3, CAV1, CCDC154, CCDC181, CCL1, CCL13, CCN2, CCNB2, CCNH, CCNI2, CCT5, CCT6A, CD1D, CD2, CD2AP, CD2BP2, CD320, CD36, CD3E, CD3G, CD44, CD46, CD47, CD74, CD81, CDC42BPB, CDC42EP4, CDC42EP5, CDK1, CEACAM6, CELSR1, CENPE, CENPT, CEP131, CEP57L1, CEP85, CFP, CHMP1B, CHMP4C, CHMP6, CHST4, CKAP2, CLASP1, CLCF1, CLDN3, CLK1, CLSTN2, CMTM2, CNIH2, CNIH3, CNN2, CNOT7, CNOT9, CNR1, COCH, COL12A1, COL1A1, COMMD6, COQ3, CORO6, COX11, COX6B1, CPLX3, CPS1, CPSF6, CRACR2B, CRHBP, CRKL, CRTAM, CRY1, CRYAB, CSAD, CSF3, CSH2, CSNK2A1, CSNK2A2, CSTA, CSTF2, CTBP1, CTCFL, CTF1, CTNNA1, CTNNA3, CTSK, CTTN, CUL4B, CX3CL1, CXCL10, CXCL12, CXCL16, CXCR4, CYB5A, CYBB, CYP2C19, CYSLTR1, DAB2IP, DAG1, DBNDD1, DDIT4, DDR1, DDR2, DDRGK1, DDX11, DECR1, DEFA6, DEFB104B, DEFB114, DEFB124, DES, DHRSX, DKK4, DLST, DLX1, DMAC2L, DMAP1, DMGDH, DNAAF19, DNAJC5, DNMT3B, DOCK2, DST, DUSP4, DUSP6, DVL1, DYNLL2, DYNLT3, DYRK1A, DYRK3, DZIP1, E2F3, E2F5, EAF1, ECD, EDA2R, EDEM3, EDN1, EGFR, EGR2, EHHADH, EID2, EIF4G1, EMILIN1, EML1, EML2, ENDOV, ENG, ENOSF1, ENPP3, EP400, EPB41, EPB41L3, EPHA4, EPHA7, EPHB2, EPHB3, EPM2AIP1, EPS8, ERCC5, EREG, ESR1, ETNK1, ETV6, EXOSC3, EXOSC9, F11, F11R, F2RL3, FAM156B, FAM161B, FBN2, FBXL14, FBXO38, FBXO4, FCHSD2, FGB, FGF1, FGF10, FGFR2, FGFRL1, FIMP1, FLNA, FLNB, FLRT3, FLT4, FNTA, FOXG1, FOXK1, FOXM1, FOXO1, FOXP3, FTHL17, FXYD7, FZD5, FZD8, FZR1, GAK, GAL, GALNT16, GARS1, GATA1, GATA3, GATA6, GBX2, GGA3, GHRHR, GIT1, GJB3, GLI1, GLI3, GLIPR2, GLRA1, GLS2, GNAT1, GNAT2, GNB2, GNPDA2, GOLGA8G, GOLT1A, GPAM, GPC4, GPC5, GPR37L1, GPS2, GRAMD1B, GREM1, GRHL2, GRID2IP, GRIK1, GRK5, GSK3A, GSK3B, GTF2H5, GYG2, GZMA, H1-0, H2AC21, H2BC26, H3-3A, H3C6, H4C11, HACD3, HADH, HAP1, HAPLN4, HCFC1, HDAC1, HDAC4, HEATR5B, HECTD1, HES5, HEXB, HFE, HIP1, HLA-C, HLA-DMB, HMGB1, HNF4A, HNRNPL, HOXA3, HOXA5, HOXD4, HPS4, HPS6, HRH1, HSP90AB1, HSPA4, HSPA5, HSPA8, HSPD1, HYAL1, HYAL2, IFNA13, IFNA5, IFNE, IFNG, IFT122, IGF1R, IGF2, IGLL1, IGSF5, IL13RA2, IL18, IL1B, IL1R1, IL1R2, IL20, IL20RB, IL23R, IL31RA, IL36B, IL37, IL6, IL6ST, ILK, IMPACT, INHBB, INPP4B, INPP5B, INPP5F, INSIG1, INSR, IPO5, IQCB1, IREB2, IRF2BP2, IRF5, IRS2, ISCU, ITGA8, ITGAM, ITGB2, ITGB8, ITIH1, ITM2A, ITPA, ITPR1, JAG2, JAK3, JMY, KANK1, KAT2B, KAT6A, KCNA5, KCND3, KCNIP4, KCNJ1, KCNJ4, KCNN3, KCNS1, KCNS3, KCNU1, KDM2A, KEL, KHDC1, KHNYN, KIFC1, KIR2DL4, KLK7, KRT19, KRTAP13-3, KRTAP4-1, KRTCAP2, LAMC2, LCK, LCP2, LDB1, LEF1, LEP, LGALS9, LGMN, LIMCH1, LIPT2, LONP1, LOX, LRFN2, LRP4, LRP8, LRRC8A, LRRTM2, LRRTM3, LSM14B, LYG1, MACROH2A1, MAD2L1, MAN1C1, MAP10, MAP2K6, MAP3K14, MAP4, MAP6, MAPKAPK5, MARCHF10, MARVELD3, MAX, MBTPS2, MCM3AP, MCPH1, MCUB, MDM2, MED25, MEF2C, MFN2, MGAT3, MMD2, MME, MMP12, MMRN1, MOB3A, MRAS, MRPS28, MSH2, MSMP, MT-CO2, MT3, MTHFR, MTREX, MUL1, MVP, MXD1, MXRA8, MYD88, MYF6, MYH6, MYH7, MYH9, MYOZ2, NAA40, NAB1, NAGK, NANOG, NANOS3, NCAM1, NCAN, NCF1, NCK1, NCKAP5, NDE1, NDUFA5, NDUFA9, NDUFS6, NEFH, NEFL, NF2, NFIA, NFXL1, NINL, NKX2-5, NLRX1, NOG, NOS3, NPR3, NPTN, NPW, NQO1, NR1H2, NR4A1, NR5A2, NRAP, NRARP, NRP2, OAS3, OAT, OAZ3, ODF2, OPN4, OPRL1, OR10A2, OR10H3, OR10S1, OR13J1, OR1L3, OR1N2, OR2V2, OR2Z1, OR4C11, OR4D2, OR5J2, OR5K1, OR5M8, OR6B1, OR6T1, ORC1, OTUD5, OXT, P2RX4, P2RX7, P2RY4, PABPC1, PAF1, PAK2, PARL, PCDH10, PCDH7, PCDH8, PCID2, PCSK1, PCSK5, PDCD1, PDCL3, PDE6G, PDE8A, PDGFB, PDHA2, PDK3, PDPK1, PDSS1, PEBP1, PELO, PGA3, PIAS1, PID1, PIGA, PIK3R1, PIK3R3, PIKFYVE, PINK1, PIP4K2B, PIP5K1B, PIP5K1C, PJA2, PKLR, PKN1, PKN3, PLA2G15, PLA2G2E, PLAA, PLCE1, PLEKHG5, PLS1, PLXNA1, PLXNA3, PNPLA4, POGLUT1, POLR2I, PON3, POP5, PPL, PPM1N, PPP1R35, PPP2R5D, PPP3CA, PPP4R3C, PRAM1, PRDM15, PRDM16, PRDM6, PRDM8, PRDM9, PRKAA1, PRKAG3, PRKAR1B, PRKAR2B, PRKCD, PRKCI, PRKD1, PRNP, PROX1, PRPS1L1, PRPS2, PSEN2, PSMA8, PSMB10, PSMB3, PSMB9, PSMD11, PSMD9, PSME2, PTAFR, PTCD1, PTCH1, PTF1A, PTGER4, PTK2B, PTK7, PTPRC, PTPRN, PTTG1, PUM2, PWP2, PYCARD, RAB11B, RAB11FIP1, RAB11FIP2, RAB14, RAB1A, RAB22A, RAB44, RAB8A, RAD51C, RAD9A, RAP2A, RBM41, RBMS2, RBMY1D, RBP4, REEP1, REG1B, RELN, RETSAT, RFC5, RGCC, RHOA, RHOJ, RHOT2, RIOK2, RMND5A, RNASET2, RNF114, RNF133, RNF19B, RNF8, ROCK2, RORA, RPL38, RPS2, RPS27L, RRM2, RSAD2, RSPH9, RTRAF, RUNX1, RXFP1, S100A13, S100A8, SAMD4B, SCGB1A1, SDC1, SELENOS, SEMA7A, SEPTIN7, SERPINA12, SERPINB1, SERPINB13, SERPIND1, SET, SETX, SFN, SFRP4, SHB, SHISA8, SHOX2, SIK3, SIPA1L1, SIRT6, SIRT7, SKOR2, SKP2, SLA2, SLC15A5, SLC17A8, SLC1A7, SLC24A2, SLC25A10, SLC25A4, SLC28A2, SLC29A1, SLC2A4, SLC30A8, SLC34A1, SLC39A12, SLC6A1, SLC6A11, SLC6A19, SLC7A1, SLC7A2, SLC8A3, SLC9A1, SLC9A3, SLC9B1, SLFN14, SLIT2, SMAD1, SMAD5, SMARCA2, SMARCA4, SMARCD2, SMARCD3, SMC3, SMOC1, SMYD2, SMYD3, SNAI1, SNAP29, SNAPIN, SNCA, SND1, SNIP1, SNX14, SOCS5, SOCS6, SOD1, SOD2, SOS1, SPC24, SPI1, SPINK1, SPINK9, SPRED1, SPRY4, SRF, ST6GALNAC4, STAB1, STAT4, STAT5B, STK38, STN1, STOX1, STRA8, STX16, STYK1, SUFU, SULT1C4, SULT1E1, SUPT3H, SUPT7L, SYAP1, SYNGAP1, SYNJ1, SYT12, SYT7, SYT8, TAF6, TAF9B, TAFA3, TAFAZZIN, TAP2, TASOR, TBX20, TBXA2R, TCAF2, TCF7L2, TCOF1, TENT4B, TENT5C, TERF2IP, TESC, TFAP2D, TGFB1, TGFB1I1, TGFB3, THBS1, THBS4, THRAP3, TJP1, TLE2, TLR2, TLR4, TMC8, TMEM108, TMEM165, TNFRSF11B, TNN, TNS2, TOPAZ1, TOR1A, TP53, TP53BP1, TP53INP1, TP73, TPBG, TPCN2, TPH1, TPSG1, TRA2A, TRAF1, TRAF6, TRAM1L1, TRDMT1, TRIM33, TRIM37, TRPA1, TRPV1, TRPV2, TRPV4, TSGA10, TSPO, TSPY2, TTC8, TTL, TUBA4B, TUBA8, TUBB3, TUBB6, TUBB8, TWIST1, TXNDC5, TYR, UBA52, UBASH3B, UBE2J2, UBE2N, UBE2V1, UBN1, UFSP2, UGT1A3, UGT2B11, UMODL1, UNC45A, UNG, UQCR11, UQCRC1, USP1, USP17L21, USP22, USP28, USP44, USP9X, UTS2B, VAMP7, VAV1, VCP, VDAC2, VDR, VEGFA, VIP, VPS11, WASL, WDR11, WDR82, WDTC1, WIPF1, WNT5A, WNT5B, WNT8A, WWOX, WWTR1, XBP1, XCR1, XPA, XPO5, XPR1, XRCC3, XYLT1, YEATS2, YWHAZ, YY1, YY2, ZBTB1, ZC3H12D, ZC3HAV1, ZDHHC17, ZFR2, ZMIZ1, ZNF529, ZNF558, ZNF688, ZP3, ZP4

Column: mmc5.xlsx-h_all_v2022_1_Hs_symbols-Unnamed_202
Genes (932): A1CF, ABCB11, ABCB4, ABL1, ABLIM3, ACE, ACHE, ACOX2, ACP6, ACSL6, ACTB, ACTN3, ACVR1B, ACVR2B, ADAMTS17, ADAMTS4, ADORA3, ADRA1A, ADRB2, AFG1L, AGPAT2, AHR, AICDA, AIFM1, AIMP2, AJUBA, AKAP5, AKT1, ALG10B, ALG11, ALMS1, AMPD2, ANAPC10, ANAPC7, ANGEL1, ANXA3, ANXA5, ANXA6, AP3D1, APBA1, APOA1, APOBEC3A, AREG, ARF6, ARHGEF10, ARMC12, ARSG, AS3MT, ASB2, ATAD2B, ATF7IP2, ATG5, ATP13A2, ATP1A1, ATP1B1, ATP1B2, ATP2B3, ATP5F1C, ATP5F1E, ATP7A, ATP7B, ATPSCKMT, ATXN10, AVPR1A, AZI2, B3GAT2, B4GALNT2, B4GALT5, BACE1, BACE2, BAD, BAIAP2L1, BAIAP3, BCL2, BCL7A, BHLHE23, BIRC3, BLOC1S2, BMI1, BMPR1A, BMPR2, BNIP3, BOLA3, BRCA2, BTBD3, BTK, C1QBP, C2CD2L, C5AR1, CACNB2, CACNB3, CADPS2, CALM2, CALM3, CALML5, CAMK2B, CAMK2D, CARMIL1, CARTPT, CASP9, CAST, CATSPER4, CAV1, CAV2, CAV3, CBFA2T3, CBR1, CCL14, CCL16, CCL2, CCL3, CCN1, CCNB2, CCNB3, CCRL2, CD3E, CD4, CD44, CD83, CDC20B, CDC42, CDC42EP2, CDK5R1, CDK5RAP1, CDKL5, CEACAM1, CECR2, CELA2A, CELF4, CEP128, CEP164, CEP68, CFAP52, CHAC1, CHAF1B, CHMP4A, CHMP6, CHN1, CLDN19, CLEC11A, CLK2, CNR1, CNR2, CNTF, CNTRL, COA3, COBL, COL13A1, COQ2, COX15, CPA1, CPS1, CRADD, CREB1, CRHR1, CRLF2, CRP, CRY1, CSDC2, CSDE1, CSF3, CSHL1, CSNK1D, CSRP1, CST7, CSTB, CSTF1, CTLA4, CTNNA1, CTNNA2, CTNND2, CTSL, CTSZ, CUX1, CX3CR1, CXCL10, CXCL11, CXCL12, CXCR4, CYBB, CYFIP1, CYP2C8, CYP39A1, CYP7B1, CYREN, DAB2, DACT1, DACT3, DAPL1, DBNL, DCAF8L1, DCC, DCP2, DCTD, DDR2, DDX11, DEFB1, DEFB125, DENND1A, DEPTOR, DERL3, DHX36, DICER1, DKK3, DLG5, DLL4, DLX2, DMD, DNAAF19, DNAI1, DNM3, DOCK3, DPYSL3, DRD1, DRG1, DTNBP1, DTWD2, DTX4, DUSP7, DVL2, DXO, DYNAP, DYNLL2, E2F4, E4F1, ECPAS, EDN2, EDNRB, EFEMP1, EGR1, EGR2, EIF2B1, EIF4G2, ELMOD3, EN1, EP300, EPB42, EPHB1, EPHB2, EPHB3, EPO, ERCC3, ERCC4, ERCC6, ERCC6L, ERCC8, ESR1, ETV6, EXO1, EXOC7, EXOC8, EXOSC10, EZR, F12, FABP3, FAM20C, FANCA, FANCM, FAR1, FBP1, FBXL16, FBXO4, FBXW10, FBXW7, FCGR2A, FERD3L, FERMT1, FGA, FGD3, FGF19, FGF2, FGF23, FGR, FHL1, FHOD1, FIGNL1, FKBP5, FLII, FLRT2, FLT1, FLT4, FMN2, FOS, FOXA3, FOXB1, FOXC2, FOXM1, FOXO1, FOXO3, FOXP1, FURIN, FUZ, FYN, FZD4, GABBR1, GAS2L2, GCH1, GCNT4, GEMIN7, GET3, GFM2, GHSR, GJD3, GK2, GLB1L, GLI2, GLIS3, GLRB, GLYR1, GNB1, GNG12, GNG4, GNMT, GOLPH3L, GPC4, GPD1L, GPER1, GPLD1, GPR171, GPR21, GPR37, GPX4, GREM1, GRIK2, GSK3A, GSN, GSTA5, GTF2H1, GTF2H5, GTPBP2, H1-2, H2AJ, H2BC21, H3-3B, H4C13, H4C3, HACD1, HACE1, HAP1, HAPLN4, HCN3, HCRT, HDAC2, HDLBP, HES7, HIF1A, HIP1R, HJV, HLA-DMA, HLA-DOA, HMGB2, HMGN2, HMOX1, HNRNPU, HOMER1, HOXA11, HOXA4, HOXD8, HPN, HRH1, HRH2, HSCB, HSP90AB1, HSPA6, HSPA8, HSPA9, HTR3E, IARS2, IBTK, ICAM1, ICE1, IFNA17, IFNA6, IFNB1, IFNLR1, IFNW1, IFT20, IFT52, IGF1, IGF1R, IGL, IKBKB, IKBKE, IL10, IL10RB, IL18, IL1B, IL1RAP, IL2, IL22, IL27RA, IL34, IL6R, ILDR2, INAVA, INCA1, ING2, INS, INSR, IPO5, IRAK1, IRF4, IRF6, IRGM, IRS1, IRX2, IST1, ITGA6, ITGB1BP1, ITGB2, ITK, ITPKB, ITPR2, JADE1, JAK3, JUNB, KCNB1, KCNE1, KCNH6, KCNJ2, KCNK6, KCNS2, KCNV2, KCTD20, KDM1A, KDM4D, KIF14, KIF25, KL, KLHDC8B, KLHL12, KLHL18, KLHL3, KLRK1, KNG1, KRR1, KRT17, KRT72, KRT78, KRTAP4-5, KRTAP4-8, KRTAP9-1, LAMA1, LAMA5, LARP1, LCE2B, LDHD, LDLR, LGALS16, LGALS3, LGALS9C, LGMN, LGR5, LHCGR, LHFPL4, LIF, LPAR3, LRPAP1, LRRC32, LRRC4C, LRRC8A, LRRTM2, LSM6, LTK, LTN1, LUC7L2, LYN, MAGEF1, MAN1C1, MAP10, MAP3K4, MAPK1, MAPKAPK2, MAPT, MCHR1, MDFIC, MDK, MEF2A, MEFV, MEN1, MEPCE, METTL3, MICAL1, MID1, MIOX, MKNK1, MMD2, MMP1, MOB3C, MRPL49, MRPL55, MSC, MSTN, MTBP, MTLN, MTM1, MTMR12, MTOR, MTX1, MUC1, MUC16, MYB, MYD88, MYH6, MYH7, MYH8, MYH9, MYL9, MYLK, MYO1A, MYOC, NAB2, NANOS1, NBN, NCK1, NCOR2, NDE1, NDEL1, NDP, NDUFA13, NDUFS7, NDUFS8, NECTIN3, NEDD1, NEDD4L, NEGR1, NEU3, NF1, NIBAN2, NIN, NINL, NKAIN3, NKX2-5, NKX3-2, NKX6-2, NLGN1, NLGN4X, NLK, NLN, NLRP7, NOTCH1, NPSR1, NPTN, NPY1R, NR2E1, NR3C1, NR4A2, NRBP1, NSL1, NSUN2, NTF3, NUDT4B, NUMA1, NUP153, OPA3, OPRM1, OR10G3, OR10G7, OR10H2, OR10H5, OR1K1, OR1L1, OR1N1, OR2F2, OR4C13, OR4S2, OR5H1, OR5M11, OR6C2, ORAI1, OSGIN2, OTC, OTOP3, OXTR, P2RY1, PAFAH1B1, PAG1, PAK1, PAK3, PALLD, PANX1, PARP1, PAXBP1, PBLD, PCID2, PCSK5, PDE1C, PDE6H, PDE7B, PDGFA, PDGFB, PDGFRB, PDHB, PDK4, PDPK1, PDRG1, PEAK1, PECAM1, PF4, PGA4, PHB1, PHB2, PHF1, PHF20L1, PICK1, PIF1, PIGC, PIGM, PIK3CA, PIK3CG, PIK3R3, PINK1, PIP4K2B, PIP4P2, PIP5K1C, PIP5KL1, PIR, PKD2L1, PKN1, PKN2, PLA2G4A, PLA2G4D, PLAT, PLCG1, PLK5, PLOD3, PLXNA1, PLXNA2, PNLDC1, PNMT, PNPT1, POLA2, POLB, POLR1E, POLR3D, PPARA, PPARGC1A, PPIB, PPM1F, PPP1R3F, PPP1R9A, PPP2R2C, PPP2R2D, PPP2R5E, PPP3CA, PPP3CB, PPP3R1, PRICKLE4, PRKAA1, PRKACA, PRKAG2, PRKAR1A, PRKAR2B, PRKCD, PRKCE, PRKCG, PRKCI, PRKD1, PROX1, PRPSAP1, PSMB11, PSMF1, PSMG2, PTAFR, PTCD3, PTEN, PTGS2, PTK2, PTK2B, PTN, PTPN2, PTPRC, PTPRN2, PWWP2B, PYCARD, PYGO2, QTRT2, RAB19, RAB1B, RAB26, RAB2A, RAB38, RAB3GAP1, RAB6C, RAD17, RAD51B, RAET1G, RAN, RAP1B, RAP2C, RASSF9, RBM38, RBMY1E, RBP4, RDH12, RDX, RENBP, REST, RGS1, RHBDD3, RHO, RIGI, RILPL2, RIMS1, RIMS4, RIPK1, RIPOR2, RND2, RNF20, RNF207, RORC, RPL10A, RPL11, RPL17, RPL5, RRM2B, RS1, RTKN2, RTN4, S100A11, SALL4, SASH3, SCG2, SCN3B, SCUBE1, SDC4, SDHAF4, SEC63, SELENOV, SEMA3E, SEMA3G, SEMA4A, SEPTIN10, SERPINB2, SERPINC1, SERPINF1, SETD2, SFRP1, SGIP1, SGMS2, SHFL, SHH, SHISA6, SHROOM1, SIDT2, SIGLEC1, SIGLEC16, SIM1, SIRT1, SIT1, SLAIN1, SLC10A1, SLC10A5, SLC11A1, SLC18A1, SLC1A1, SLC25A1, SLC25A22, SLC25A48, SLC26A9, SLC28A2, SLC2A1, SLC35G1, SLC38A1, SLC39A14, SLC39A6, SLC44A4, SLC47A2, SLC51B, SLC5A5, SLC6A12, SLC6A13, SLC6A20, SLC6A4, SLC6A6, SLC7A10, SLC9A1, SLC9A5, SLF1, SLIT2, SMAD2, SMAD6, SMARCA4, SMARCB1, SMARCE1, SMC1A, SMO, SMOC2, SMURF2, SNAI1, SNAP29, SNCA, SOCS7, SPATC1L, SPINK8, SRC, SRGN, SRRM2, SSH1, STAC3, STEAP2, STK26, STX11, STX19, SUCNR1, SULT1A1, SUMO3, SYNGR3, SYNJ2, SYNPO2, SYT13, SYT15, SYT3, SYT6, SYT7, TAF7, TAFA2, TAMALIN, TAOK3, TARDBP, TBC1D10A, TBC1D14, TBC1D24, TBCD, TBK1, TBX2, TCEA1, TCF7L2, TCTN3, TECRL, TET1, TFAP2B, TGFB1, TGFB2, TGFBI, THBS1, THBS4, THUMPD2, THY1, TIAM2, TIMELESS, TIMP3, TLE3, TLR3, TMED9, TMEM38B, TMEM64, TNF, TNFRSF11B, TNNC2, TNNI3K, TP53BP2, TP73, TPCN2, TPO, TRADD, TRAF2, TRERF1, TRIM43, TRIM56, TRIP13, TRPV4, TSC1, TSHZ2, TSPO, TSPO2, TSPY3, TUBB3, TUBB8, TYROBP, UBAC2, UBAP2L, UBB, UBE2Q1, UBQLNL, UBXN10, UCN2, UFL1, UGT3A1, UHMK1, ULK1, UNC13D, UQCC3, UQCRC2, USP17L20, USP29, VAC14, VASH2, VCP, VDR, VGLL4, VIM, VPS18, VPS33B, WAPL, WASF1, WDR19, WDR41, WFDC1, WFDC11, WFS1, WNT1, WNT10B, WNT3, WNT5A, WNT8B, WRN, WWC1, XG, XYLT2, YTHDC2, YTHDF2, YWHAZ, ZBTB7A, ZBTB7B, ZC3HAV1, ZDHHC11, ZDHHC11B, ZDHHC15, ZFAND1, ZFP36, ZHX2, ZNF217, ZNF236, ZNF431, ZNF480, ZNF595, ZNF655, ZNFX1, ZP1, ZRSR2, ZSWIM8

Column: mmc5.xlsx-h_all_v2022_1_Hs_symbols-Unnamed_203
Genes (940): A2M, AAK1, AASDHPPT, ABL1, ABR, ABRAXAS1, ACACA, ACADVL, ACAT1, ACE, ACOD1, ACOX3, ACSBG1, ACSF3, ACSM4, ACTC1, ACVR2B, ADAMTS18, ADAMTS9, ADGRV1, ADIPOQ, ADORA2B, ADRA1A, ADRA2A, ADRB2, AFF4, AFTPH, AGER, AGTPBP1, AHSG, AICDA, AIDA, AIRE, AK9, AKAP5, AKR1B15, AKT2, AKT3, ALPL, ALX1, AMELY, AMPD3, ANAPC2, ANG, ANGPT1, ANKH, ANO6, ANP32E, ANTKMT, AP1G1, APH1A, APOA2, APOBEC3F, APOE, AR, ARC, ARHGAP22, ARHGEF15, ARHGEF37, ARID1A, ARID1B, ARID4B, ARL13A, ARL2, ARNT, ASB3, ASB6, ASF1B, ATF5, ATM, ATOH1, ATP13A2, ATP1A2, ATP1B3, ATP2A1, ATP2C1, ATP4B, ATP5IF1, ATP5MC2, ATP6V1B1, AURKA, AVPR2, B3GAT3, B9D1, BAG5, BAK1, BAZ2A, BCAN, BCL2, BCL2L1, BCL7A, BET1L, BLOC1S6, BMP5, BMP7, BNIP3, BOLA3, BRD1, BRD4, BST1, BTBD10, C1QBP, C1QTNF9, C3orf70, CACNB4, CACTIN, CADPS2, CALM3, CAMK2D, CAND2, CAPN3, CAPRIN1, CASP1, CATSPER4, CAV1, CAV3, CBR1, CCDC42, CCDC71L, CCL15, CCL17, CCL28, CCL5, CCM2, CCN2, CCNB1IP1, CCND2, CCR2, CCT6A, CD19, CD22, CD27, CD300LF, CD36, CD4, CD40, CD58, CD6, CDC42EP4, CDH1, CDH19, CDHR5, CDK1, CDK12, CDK5RAP1, CDK8, CDKN1B, CDT1, CDYL, CENPN, CEP131, CERS2, CFAP20, CFP, CHMP4A, CHMP7, CHP2, CHRM1, CHRNA6, CLCF1, CLCN3, CLEC12A, CLEC12B, CLEC4G, CLEC7A, CLK3, CLMN, CNGA1, CNKSR2, CNTF, CNTFR, CNTN4, COL14A1, COL18A1, COLEC11, COMMD1, COQ2, COX10, COX7A1, CPLX1, CPOX, CPT1A, CREBRF, CRH, CRHR2, CRLF3, CRYM, CSK, CSNK1E, CSNK2B, CSTF2, CTBP2, CTNNA1, CTNNA2, CTNNB1, CUL3, CXCL17, CXCR3, CYBB, CYFIP2, CYP1B1, CYP27B1, CYP2C9, DAB1, DCN, DCP1A, DCPS, DEFA1, DEFB114, DEFB128, DEFB4A, DGKB, DGKK, DHX30, DHX36, DIAPH1, DIAPH2, DICER1, DIS3L2, DKK2, DLG4, DLL1, DMTN, DNM3, DNMT1, DOK6, DOLPP1, DPEP1, DPH1, DRD2, DTD2, DVL1, DVL3, DYNLL2, E2F5, E2F7, ECE2, ECT2, EDA2R, EDNRA, EEA1, EEF2K, EFNA5, EGR3, EIF2AK3, EIF4ENIF1, EIF5, EIF6, EIPR1, ELAPOR1, ELSPBP1, EN2, ENDOU, ENPP1, ENSA, EPAS1, EPHA10, EPHB2, EPHB4, EPO, ERBB2, ERBB4, ERBIN, ERCC6, ESRP2, ESRRB, ETFBKMT, EXOSC5, EYA1, FABP1, FABP4, FADD, FAM111A, FANCA, FANCC, FBP1, FBXL13, FBXL17, FBXW11, FCGR3B, FDX1, FER, FES, FEZF1, FFAR1, FFAR4, FGB, FGD5, FGF1, FGF3, FGF9, FKRP, FLNC, FLRT1, FNTA, FOXO3, FOXO4, FPR1, FPR2, FSD1, FTH1, FUT1, FXR1, FXYD1, FZD7, GABRA1, GABRQ, GALNT1, GALNT17, GALNTL6, GAS1, GAS7, GATA2, GATAD2B, GATC, GBA3, GCK, GEMIN6, GFRA1, GIGYF2, GJC2, GK, GLI3, GNA12, GNAI2, GNB2, GNG12, GNGT1, GPN2, GPR31, GPR32, GPR37L1, GPR68, GRHL3, GRIK3, GRPEL2, GSK3A, GSTM2, GSX2, GTF2F1, GTF2F2, GUCY2D, GYG1, H1-1, H1-3, H2BC13, H2BC15, H3C11, H4C15, H4C8, H4C9, HACD3, HCFC1, HCN1, HDAC1, HERPUD1, HGFAC, HGS, HIF1A, HKDC1, HLA-DMB, HLA-DOB, HMGA1, HMGCS2, HMGN1, HMGN3, HMOX1, HMX2, HNRNPC, HOXA13, HOXA5, HOXD9, HS3ST3B1, HSD3B1, HSP90AA1, HSPA1A, HTR1B, HTR3C, IER3IP1, IFI6, IFNA4, IFNA7, IFNG, IFNK, IFT20, IFT54, IFT70A, IFT88, IGF1, IGF2, IGFBP2, IGLL1, IGSF11, IKBKG, IL12RB1, IL2, IL20RB, IL23A, IL27RA, IL33, IL4, IL5, IL6, IL6ST, INPP5D, INS, INSIG1, INSRR, IPPK, ITGA2, ITPKB, ITPRIP, IWS1, IZUMO1, JAG1, JAK1, JCHAIN, JMJD6, JUP, KALRN, KCNE1, KCNH1, KCNH5, KCNJ3, KCTD16, KDM2B, KDM3A, KDM4B, KDM4C, KDR, KHDC3L, KIF13B, KIF15, KIF21B, KIF22, KIF24, KIFC1, KIR2DL4, KIT, KITLG, KLRC1, KMT2D, KMT5B, KNL1, KRT1, KRTAP1-4, KRTAP4-3, KRTAP4-7, KYAT1, L1CAM, LAMA4, LAT2, LCMT1, LEF1, LEMD2, LGALS3, LGR4, LIF, LILRA5, LIMA1, LIMK1, LIN28A, LOC102724971, LOX, LPA, LPAR2, LPCAT1, LPL, LRRC26, LSM1, LUC7L3, LYN, MADCAM1, MAGEF1, MAP3K12, MAP3K14, MAP3K5, MAP6D1, MAPK1, MAPK14, MAPK3, MAPRE1, MARCHF11, MBL2, MBTPS2, MC1R, MDM2, MED1, MEF2C, METRN, METTL3, MICAL3, MMACHC, MMP2, MMRN1, MOB3C, MOV10, MOV10L1, MPIG6B, MRPL20, MRPS18B, MSN, MSTN, MTMR8, MTPN, MTUS1, MTX1, MYC, MYH14, MYH7, MYH9, MYL12B, MYLIP, MYO1C, MZT1, NABP2, NAIP, NALCN, NANOS3, NCAPG2, NCF1, NCK1, NCKAP1L, NCOA4, NCS1, NDEL1, NDN, NDUFV2, NEK6, NEK7, NEMP1, NEUROD1, NF1, NF2, NFATC4, NFRKB, NHEJ1, NIBAN1, NKD2, NKX2-5, NLRP1, NLRP6, NMB, NNT, NOCT, NOL12, NOP2, NPC1, NPY, NPY2R, NR2E1, NR4A1, NRG1, NRXN1, NSD2, NT5C, NTRK1, NTSR1, NUMBL, NUP58, NUPR1, OGG1, OPRM1, OR10H1, OR1J2, OR2L13, OR4C12, OR4C6, OR4D5, OR4Q3, OR5AR1, OR6C4, OR6F1, ORC5, OSBP2, OSBPL2, P2RX1, P2RX4, P4HA1, PABPC5, PAK2, PAQR7, PAWR, PBX1, PCBP1, PCDHB16, PCK1, PCSK1, PDCD5, PDE1B, PDE9A, PDGFA, PDGFB, PDGFRA, PDK1, PDX1, PEF1, PENK, PF4, PGAP3, PGAP4, PHC1, PIAS1, PICALM, PIERCE2, PIEZO1, PIF1, PIGF, PIGP, PIK3CA, PIK3CB, PIK3R4, PIK3R6, PINK1, PKN2, PLA1A, PLA2G2D, PLA2G6, PLAU, PLCG2, PLEKHG2, PLXNA2, PLXNB1, PMPCA, PNPLA5, PODXL2, POU4F1, PPEF2, PPFIA4, PPM1F, PPP1R35, PPP1R3E, PPP1R9B, PPP2R3A, PPP2R5A, PPP2R5D, PPP3CB, PPP3CC, PPP6R3, PRDM1, PRDX5, PREX1, PRKAR2A, PRKCA, PRKCD, PRKCE, PRKCI, PRKCQ, PRKCZ, PRKD1, PRKD3, PRKRIP1, PRLH, PRODH, PRPF40A, PRPSAP2, PSEN1, PSMA6, PSMA7, PSMB2, PSMB6, PSMD6, PSRC1, PTEN, PTK2B, PTPN6, PTPRB, PTPRO, PUM2, PURB, PYDC1, PYHIN1, RAB11FIP3, RAB12, RAB21, RAB32, RAB3D, RAB6A, RAB8A, RACGAP1, RAD21, RAD51D, RAET1E, RAPGEF2, RAPGEF6, RASIP1, RASL11B, RASSF10, RBKS, RBM24, RBMY1J, RC3H2, REC8, RECQL5, REG3G, RELA, RELCH, REN, RGN, RGS2, RHCG, RHOU, RIF1, RILPL2, RIPK1, RNASE10, RNF146, RNF19B, RNF207, RNF8, ROCK2, ROMO1, RP1, RPA2, RPH3A, RPL26, RPL39, RPL41, RPS14, RPS3, RTN4RL2, RUFY3, RUNX1, SASH1, SC5D, SCARB2, SCT, SCUBE1, SCYL2, SDCBP, SDR16C5, SELENOK, SEMA3B, SERP1, SERPINA1, SERPINA12, SERPINB3, SERPINE1, SERPINE2, SERPINE3, SETMAR, SF1, SFRP1, SFRP2, SFTPB, SGO2, SGSH, SH3KBP1, SHANK2, SHPK, SIM2, SIRT1, SIRT4, SIX1, SLC12A1, SLC12A2, SLC12A6, SLC18A2, SLC25A21, SLC25A4, SLC28A1, SLC2A1, SLC2A2, SLC35B3, SLC35E1, SLC4A3, SLC4A7, SLC66A1, SLC6A13, SLC6A3, SLC6A7, SLC7A1, SLC9A2, SLCO2A1, SLFN13, SMAD3, SMAD4, SMAD5, SMAD7, SMARCA5, SMARCB1, SMCR8, SMN1, SMO, SMPD1, SMTNL1, SNAI2, SNAP25, SNU13, SNX19, SNX20, SOCS1, SOD1, SORL1, SOS1, SOS2, SOX18, SOX4, SPDL1, SPHK1, SPIRE1, SPOPL, SPOUT1, SRI, SRRT, SRSF4, SSNA1, SSTR3, ST8SIA2, STAT1, STAU2, STK11, STX10, SULT1B1, SULT2A1, SUMO2, SUMO3, SUPV3L1, SWAP70, SYCE1, SYNGR2, SYT2, SYT3, TACSTD2, TAF9, TASP1, TBC1D20, TBX20, TBX5, TCAP, TCF21, TCHP, TFR2, TFRC, TGFB3, THBS1, THOC1, THPO, THY1, TICAM1, TINF2, TLE4, TLR2, TLR4, TM9SF2, TMBIM1, TMC8, TMEM174, TMEM176B, TMEM37, TMEM67, TMEM79, TNFRSF1A, TNFRSF21, TNRC6B, TNS2, TOR4A, TP53, TPH1, TPPP2, TRAF3, TRAF6, TREM2, TRIM37, TRIM39, TRIM41, TRIM72, TRIP4, TRIR, TRPC1, TRPM2, TSHZ2, TSPAN15, TSPAN6, TSPY4, TSPYL5, TSSK3, TTBK1, TTC36, TTLL3, TUBB3, TUBB8, TUSC2, TUT4, UBA52, UBE2L5, UBFD1, UBR4, UBXN1, UCKL1, UCP2, UFL1, UQCRFS1, USP17L18, USP3, USP49, VANGL2, VAX2, VCP, VIL1, VIM, VIP, VMP1, VPS18, VPS35, WASL, WDFY3, WDR81, WFDC12, WFDC9, WFS1, WNT10B, WNT3, WNT3A, WNT5A, WRAP73, WSB1, WWTR1, XBP1, XRCC1, XRCC3, XRCC5, XRN1, YBEY, YWHAE, ZBTB7A, ZC3H12A, ZCCHC8, ZDHHC2, ZDHHC5, ZFP36, ZFYVE26, ZNF280A, ZNF425, ZNF534, ZNF555, ZNF675, ZNF692, ZNF883, ZP3
